Gene lists read by software from the paper's tables and supplementary files (Rummagene). Names were converted to human gene symbols, whatever the organism studied; row order is not kept.

Genes (22): FLI1 STAT3 HIF1A JUN PPARA TFAP2A PGR MYB MYBL2 PPARD POU2F2 E2F1 EPAS1 STAT5B SMAD1 TAL1 SP2 TP53 MYC NFIC E2F4 ETS2
Column: v1.xml-Table_3-TF

Paper: PMC3579559
